Source: Rummagene, which extracts columns of genes from supplementary tables. Genes are given as human symbols even where the study used another organism, and not in the table's order.

Genes (832): AADAC ABCA5 ABCB1 ABCC1 ABCC2 ABCC4 ABCG2 ABL2 ABLIM3 ABTB3 ACAA2 ACOT11 ACOT12 ACOT4 ACSM2B ACSM3 ACTG1 ACTG2 ADA ADAM19 ADAM22 ADAM8 ADAMTS10 ADAMTS12 ADAMTS15 ADAMTS5 ADAMTS8 ADAMTS9 ADCY8 ADHFE1 ADM ADRA1D AFF1 AGPAT4 AGXT2 AHR AIFM3 AKAP12 AKT1 AKT2 ALDH2 ALDH3B2 ALOX12B ALX1 AMBP AMPH ANGPTL1 ANGPTL3 ANGPTL7 ANK1 ANKRD22 ANP32A ANP32E ANTXR1 ANXA1 AP1M2 APBB1IP APOA2 AQP5 AQP7 ARHGAP15 ARHGAP8 ARID1A ARID5A ARL4A ARPC2 ARPC3 ASB16 ASCL3 ASCL4 ATG5 ATOH8 ATP12A ATP1A2 ATP5F1B ATP6V1B1 ATPAF1 AUP1 AXL B9D2 BACE2 BAK1 BARHL1 BASP1 BCL11A BCL2L11 BCL3 BHLHE40 BHMT BIRC5 BMP10 BRAF BRD3 BSG BSND C10orf67 C1QL1 C1QTNF7 C1orf21 C9 CABP5 CACNA1C CACNA1D CACNA1G CALCA CALCRL CAMK4 CANT1 CAPN5 CARD9 CASP3 CASP9 CASZ1 CAV1 CAVIN2 CBLN1 CCK CCKAR CCL2 CCL20 CCL27 CCL3 CCL8 CCNB1 CCND2 CCNT2 CCRL2 CCT6B CCT7 CD2BP2 CD33 CD37 CD40 CD44 CD48 CD5 CD55 CDH10 CDH18 CDH23 CDH8 CDK2AP2 CDK5R1 CDK6 CDK8 CDKN1A CDX1 CDYL2 CEACAM1 CELSR1 CENPK CFH CGB7 CHGA CHML CHN2 CHST13 CILP CIRBP CISH CITED4 CKB CLCN1 CLDN19 CLDN6 CLU CMA1 CNGA4 CNN1 CNOT9 CNTNAP2 COBLL1 COL11A1 COL1A1 COL1A2 COL22A1 COL2A1 COL9A1 COLEC12 COMMD1 COMP COX4I2 CPA4 CPT1C CRB3 CRIM1 CRIPTO CSF1 CSF1R CSF3R CSH1 CSNK1E CSTL1 CTSZ CUBN CUEDC1 CXCL10 CXCL6 CXCL8 CXCL9 CXCR4 CYP17A1 CYP21A2 CYP2A7 CYP2C8 CYP2J2 CYP3A4 CYP3A5 DACH1 DCHS2 DCLK2 DCN DDI1 DDIT3 DDIT4 DDIT4L DDX6 DGCR6 DGKI DLG2 DLGAP1 DNAH17 DNAJB2 DNASE1L3 DNM1 DNMT3B DOCK2 DOK7 DPPA4 DPT DRAP1 DRD3 DSEL DSG4 DSTN DTX3 DYNLRB2 E2F7 EGFR EGLN3 EGR2 EHD3 EIF1B ELF5 ELK3 ELOVL3 EML3 ENPP2 ENPP6 ENTPD3 ENTPD8 EPHA2 EPHA3 EPHA4 EPHB1 EPO EPS8L2 ERBB2 ERBB3 EREG ERG ERG28 ETV5 EVC2 EVL F2RL1 FA2H FADS2 FAM110A FAM241B FANCF FANCL FAS FASLG FBN1 FBP1 FBXO15 FCAR FCER1A FCER2 FCGR2A FGB FGF10 FGF2 FGF22 FGF4 FILIP1 FKBP8 FLNC FLOT1 FLRT2 FLT1 FLT3 FMO1 FNBP1 FOSL1 FOXA2 FOXB1 FOXD1 FOXD3 FOXI1 FPR1 FRMD3 FRY FSHR FSTL1 FUBP1 FURIN FUS FXYD4 FXYD6 FZD4 G0S2 GAL3ST3 GALE GALNT8 GAS2 GCG GDF15 GDF2 GDF7 GDF9 GDNF GFI1 GFI1B GFPT1 GFRA1 GHRH GLI1 GLP2R GLS2 GLTP GNAI1 GNG4 GPA33 GPD1 GPNMB GPR35 GRB14 GREM1 GRHL2 GRM6 GTF2H2 GTF2H5 GUCY1A2 H2AC8 H2BC5 HAS1 HBE1 HBEGF HBG2 HCLS1 HDAC7 HDAC9 HECW1 HEG1 HEPACAM HEXIM2 HEYL HGD HGF HHATL HHIP HIF1A HLA-DPB1 HLA-DRB5 HMGCS1 HNF1A HOMER1 HOXA1 HOXA10 HOXA2 HOXB1 HOXB2 HOXB3 HOXB4 HOXB9 HOXC5 HOXD1 HPD HPX HRK HSD11B1 HSD3B1 HSD3B7 HSH2D HSPA1A HSPA2 HSPG2 HTR1A HTR3C HTRA2 ICAM2 ID3 IFI16 IFNA14 IFNA17 IGF2BP1 IGFBP1 IGFBP6 IKZF3 IKZF4 IL10 IL11 IL11RA IL12A IL13 IL17D IL2 IL21 IL5RA IL6 INHBE IRAG2 IRF6 IRF8 IRX5 ITGA11 ITGA5 ITGA9 ITGAL ITIH3 ITPKB ITSN1 KBTBD8 KCNA5 KCNAB2 KCNJ11 KCNK12 KCNN3 KCNN4 KCNQ5 KDR KEL KIF12 KIT KLC1 KLF12 KLF9 KLHL12 KLHL24 KLK13 KLK2 KLK3 KRAS KRT1 KRT31 KRT33A KRT6A KRT6B KRT6C KRT75 KRTAP10-9 LAMB3 LAMC3 LBP LCK LCT LDHA LENEP LGALS1 LGALS3 LHB LHFPL5 LIMS2 LIX1 LIX1L LMX1A LRFN5 LRPPRC LY75 LYG2 LYN LYPD1 LZTS2 MAML3 MANSC1 MAP4K4 MAPK1 MAPK10 MAPK3 MAPK8IP2 MAPKAPK2 MAPRE3 MAPT MARK3 MCAM MCL1 MCUB MDM2 MED22 MED29 MEN1 MET METTL2B MEX3D MFAP2 MGMT MGP MIPEP MMP2 MMP28 MMP9 MNAT1 MPST MRO MRPS27 MS4A10 MSLN MSX2 MT1M MTA3 MTOR MTR MVP MYB MYBPC1 MYF5 MYL6B MYO1E MYOC NANOS1 NAV1 NBEA NCAM1 NCKAP1L NCOA4 NDST4 NDUFB4 NDUFV1 NEB NEFM NEK10 NEK6 NEUROD1 NF1 NFKB1 NFKBIA NHEJ1 NHLH2 NKD1 NKX2-1 NLN NMT2 NOP53 NOS1AP NOS3 NOTCH1 NPTX2 NR1I2 NR1I3 NR4A1 NTN1 NTNG2 NUP188 NUP42 ODF2 OGDHL OLIG1 ONECUT2 OR5I1 OSBPL10 OSMR P2RX3 PACSIN1 PAG1 PAK1 PALM PAQR5 PARP12 PAX4 PAX7 PAX9 PCDH12 PCDH15 PCDHB2 PCDHB5 PCSK2 PDE11A PDE4D PDGFB PDGFC PDGFD PDGFRA PDGFRB PDZK1 PDZRN4 PGF PGM5 PHF20 PHGDH PHLDA3 PIK3CG PIK3R6 PINK1 PITPNM2 PKNOX1 PKP2 PLA2G12B PLEKHB2 PLEKHH3 PLRG1 PNKP PNLIPRP2 PNOC PNPLA2 POU3F2 PPARG PPIB PPWD1 PRDM12 PRDM16 PRKAR2B PRKCQ PRM1 PRM2 PRMT1 PRMT8 PROCR PSD4 PSMB9 PTCH1 PTGDR PTGS2 PTH PTPN18 PTPN22 PURG PWP1 PYY QTMAN RAB32 RABEPK RAC2 RAF1 RAMP2 RASA2 RASGRF1 RASGRP1 RBM25 RBM39 RBP5 RELB REST RET RFNG RGL1 RGL2 RHOV RIMS4 RLN1 RNF19B RNF40 RPL12 RPL3 RPL4 RSL1D1 RXFP2 S100A10 S100A4 SAMD10 SATB2 SCGN SCN3B SCUBE2 SEC14L2 SELE SELPLG SEMA3A SEMA4G SERPINE1 SERPINE2 SERPINI2 SERTAD3 SFRP1 SFRP4 SGK2 SH2D1B SH3GL2 SHH SHMT2 SHOX2 SIAE SIGIRR SIM1 SIN3B SIPA1 SIRT4 SIRT7 SIX1 SIX6 SLAMF7 SLC12A1 SLC12A6 SLC13A4 SLC17A1 SLC17A7 SLC17A8 SLC1A2 SLC22A11 SLC22A3 SLC22A8 SLC24A2 SLC24A3 SLC24A4 SLC25A10 SLC25A35 SLC26A11 SLC26A3 SLC27A4 SLC38A1 SLC39A5 SLC43A2 SLC43A3 SLC4A10 SLC5A11 SLC5A12 SLC5A2 SLC6A12 SLC7A11 SLC7A13 SLC8A1 SLCO2B1 SLCO3A1 SMN1 SNRPA SNTA1 SOBP SOCS2 SORBS1 SORCS1 SOS1 SOX18 SOX6 SP140 SPHK2 SPIB SPRED1 SRC SRGAP3 SRRM1 SSTR1 SSTR4 ST3GAL6 STARD6 STAT3 STK11IP SUMF2 SURF1 SYCP1 SYT1 SYT11 TAPBP TBCA TBR1 TBX10 TBXT TCERG1L TCF3 TCF4 TFAP2D TGFB1 TGFBR2 THBD THBS1 TIMP2 TIMP4 TLR2 TLR4 TLX2 TLX3 TMC8 TMED6 TMEM176A TMEM176B TNF TNFRSF12A TNFRSF9 TNNC2 TNNI1 TNPO1 TNRC6A TP53 TRAF1 TRAF3 TRH TRIB3 TRIM32 TRPC4 TRPC6 TRPV4 TSC1 TSC2 TSHB TSHZ2 TSPAN2 TSPOAP1 TTBK2 TTLL4 TTLL6 TUB TUBA3C TUBA4B TUSC3 TXNDC9 UGT2B4 UNC13D UNC5B USHBP1 USP50 VASH1 VEGFA VEGFC VHL WASF1 WIPF1 WNK4 WNT1 WNT7B XRCC4 YIPF1 YPEL1 ZAP70 ZBP1 ZBTB20 ZDHHC12 ZFYVE26 ZMAT4 ZNF395 ZNF593 ZNF710 ZWILCH
Column: MCO2-1-311-s003.xlsx-S_Table_S1E-Supplementary_Table_S1E_MFA_of_Gene_Expression_Copy_Number_to_Sunitinib_GI50
Caption: Table S1‐S7  Click here for additional data file

Genes (1150): A1BG AAK1 AASS ABCA3 ABCB1 ABCB11 ABCC1 ABCC2 ABCC4 ABCG2 ABHD1 ABHD4 ABL1 ABL2 ACP1 ACP3 ACR ACSL3 ACTG2 ACTMAP ACTR2 ADAM19 ADAM22 ADAM28 ADAM8 ADAMTS14 ADAMTS20 ADAMTS5 ADAMTSL5 ADARB2 ADCY1 ADCY2 ADCY5 ADHFE1 ADRA1D AFM AGR2 AHR AKR1C4 ALCAM ALDH1A2 ALDH3A1 ALDH3A2 ALK ALOX15 ALOX5 ALPI AMBP AMPD3 AMY2A ANGPTL3 ANGPTL5 ANGPTL7 ANK2 ANK3 ANKRD44 ANXA5 APC APLP1 AQP11 AQP2 AQP3 AQP8 ARHGAP26 ARHGAP30 ARHGAP9 ARL10 ARPC2 ASB14 ASB17 ASPNAT ASXL2 ATOH1 ATOH8 ATP1A2 ATP1A4 ATP2B4 ATP6V1C2 ATP6V1G3 ATP8B1 AXL BACE2 BACH2 BAD BAG2 BAIAP2 BASP1 BCKDK BCL11A BCL2 BCL2L1 BCL2L11 BCL6 BCR BEST3 BHLHE40 BIN1 BIRC5 BIRC6 BLOC1S3 BMF BMP5 BMP6 BNIP3L BOLA2 BRAF C11orf42 C1QA C1QB C1QC C1QTNF2 C1QTNF7 C1QTNF8 C1orf116 C21orf58 C8A C8G CA1 CA3 CABP2 CACNA2D1 CACNG3 CACNG6 CALCA CALCOCO1 CAMSAP1 CARTPT CASP12 CASP3 CASP6 CASP9 CATSPER1 CBL CBLN1 CBR3 CBX6 CBY1 CCDC40 CCKAR CCL14 CCL25 CCL28 CCL3L1 CCL8 CCM2 CCN4 CCND1 CCND2 CCND3 CCR7 CD163 CD2BP2 CD33 CD34 CD55 CD74 CD80 CD8A CD9 CDC42EP3 CDC42EP5 CDH22 CDH8 CDH9 CDK2 CDK6 CDKN1A CDKN1B CDKN1C CDX1 CEACAM1 CEACAM8 CENPA CEP152 CEP250 CFAP300 CFD CFH CFHR5 CGB7 CHAT CHD3 CHGA CHRD CHRM5 CHRNA10 CHRNG CIAO1 CIC CKMT1B CLCF1 CLCN1 CLDN12 CLDN19 CLDN7 CLEC1B CLN8 CLU CLXN CMA1 CMTM5 CNN1 CNN2 CNTN1 CNTN3 CNTNAP2 CNTNAP4 COL15A1 COL1A1 COL25A1 COL4A3 COL4A4 COL9A2 COLEC12 COPS2 CORO1A COTL1 COXFA4L2 CPNE6 CPT1C CRB3 CREB1 CRHR2 CRIM1 CRK CRKL CRYBG2 CSF1 CSF1R CSF2 CSF2RB CSF3 CSF3R CTNNA3 CTNNB1 CXADR CXCL10 CXCL12 CXCL13 CXCL3 CXCL8 CXCR4 CYBA CYGB CYP1A2 CYP21A2 CYP2B6 CYP2C19 CYP2C8 CYP2C9 CYP2U1 CYP3A4 CYP3A5 CYP4A22 CYP4X1 CYP7A1 CYSLTR2 DAAM2 DAPK3 DCN DDX17 DDX50 DEFA6 DHRS7 DIO2 DLC1 DLL3 DLX1 DLX2 DLX4 DMRTB1 DNAAF8 DNAH11 DNAJC6 DNAL4 DNASE2B DNM1L DNMT1 DNTT DOK1 DOK2 DOK5 DPEP1 DPPA4 DQX1 DRD1 DRD3 DUSP16 DYNC1H1 DYNLL1 DYNLRB2 DYSF E2F6 EBF2 ECHDC2 ECM1 EGFR EGR2 EGR3 EHD2 EIF2AK2 EIF3K EIF4EBP1 ELF3 EMID1 ENTPD2 ENTPD3 ENTPD8 EPB41 EPHA3 EPHA5 EPHA7 EPHX2 EPO EPOR ERBB2 ERG ESRRB EVC EVL EVX1 F13A1 F2RL1 FA2H FABP6 FAM110C FAM124B FAM50B FASLG FBN1 FBN3 FBP1 FBXO24 FBXO25 FBXW9 FCER1A FCER2 FES FFAR2 FGA FGB FGD4 FGF1 FGF10 FGF17 FGF18 FGF20 FGF4 FGFR1 FGFR3 FGR FIP1L1 FLT1 FLT3 FLT4 FMNL3 FOLH1 FOLR1 FOSB FOXE1 FOXL1 FOXO3 FOXR1 FSCN1 FSHR FUS FXYD1 FZD10 FZD7 GAA GABBR2 GABRA1 GABRA6 GALNT2 GALR1 GALR3 GAMT GAPDH GATA4 GBX2 GC GCA GCG GCLC GCNT1 GDF15 GDF2 GDF3 GDNF GDPD3 GFPT1 GGN GGT1 GHRH GIMAP2 GIMAP5 GIPC1 GJB2 GLI1 GLI3 GLIPR1L1 GLYAT GLYATL2 GNAO1 GNG3 GNGT2 GPBAR1 GPLD1 GPNMB GPR15 GPR150 GPR152 GPR171 GPR20 GPR25 GPR45 GPR65 GPR84 GPRIN2 GRB14 GRB2 GRHL2 GRIA4 GRIK1 GRIK4 GRIK5 GRK7 GRM3 GSDME GSR GSTT1 GSX1 GTF2F2 GTF3C5 GUCA2A GZMB H1-5 HADHA HADHB HAND1 HBB HBE1 HBG2 HCK HCRT HDAC7 HDAC9 HEATR5B HEMK2 HEPACAM HES6 HGD HIF3A HIGD1A HLA-DPB1 HLA-F HMCN1 HNF1A HOXA1 HOXA10 HOXA4 HOXA5 HOXA7 HOXB2 HOXB4 HOXB9 HOXD1 HOXD4 HOXD9 HR HRAS HS3ST2 HS3ST4 HSD17B2 HSD17B4 HSD3B2 HSP90AA1 HSPA5 HSPA8 HTATIP2 HTR2A HTR3A HTR3B HYCC1 HYI IER5 IFI16 IFNA1 IFNK IFNW1 IGF1R IGF2BP3 IKZF1 IL10 IL12RB1 IL17A IL17F IL17RE IL19 IL1B IL2 IL23A IL2RA IL3 IL4 IL4I1 IL5 INHBA INS IQUB IRAK2 IRF4 IRF8 IRX5 ISLR ITGA10 ITGA2B ITGA7 ITGA9 ITGAE ITGAL ITGB5 ITGB8 ITIH3 ITLN1 ITPKC JAK2 JAM2 JPH4 KATNAL1 KAZALD1 KBTBD3 KBTBD8 KCNC2 KCNH1 KCNH2 KCNH4 KCNH6 KCNH8 KCNJ12 KCNJ13 KCNJ4 KCNJ9 KCNK15 KCNK16 KCNK3 KCNK4 KCNK6 KCNK9 KCNMB1 KCNQ2 KCNQ3 KCNQ5 KCNV1 KCTD13 KCTD4 KDR KIF26B KISS1 KIT KITLG KLC3 KLF13 KLHDC7A KLHDC8A KLHL1 KLHL7 KRAS KRR1 KRT1 KRT10 KRT25 KRT26 KRT33A KRT73 KRT77 KRT78 KRT82 KRTAP10-3 KRTAP10-9 KRTAP3-2 KRTAP4-12 KRTAP9-2 LAG3 LAMA1 LAMB4 LCE1D LCE5A LCK LDHAL6B LEFTY1 LENG9 LEP LFNG LGALS9 LGI4 LHX3 LIF LIFR LIMS2 LIN28B LIPT1 LMTK3 LOXL4 LPO LRATD1 LRIT3 LRRC31 LSS LTBP1 LY96 LYN LYPD1 LYST LZTS1 MAF MAML3 MAP2K1 MAP2K2 MAP2K7 MAP3K1 MAP3K7 MAP4K3 MAP4K4 MAP9 MAPK1 MAPK14 MAPK8 MAPRE3 MARK3 MATN4 MBD3L1 MBD3L2 MC3R MCHR1 MCL1 MCTP2 MDM2 MGLL MICALL2 MIPEP MMP16 MMP21 MMP27 MOGAT3 MORC2 MPL MPO MPV17 MRGPRF MS4A1 MSH3 MSTN MSX1 MTHFD2L MTHFR MTMR7 MTOR MTSS1 MUC15 MYB MYC MYF5 MYF6 MYH7B NAALAD2 NAP1L1 NAV2 NBEA NCAN NCF1 NCF2 NCF4 NCKAP1L NDST4 NEFH NEFM NEK10 NEK7 NELL2 NETO1 NEUROD4 NEUROD6 NEUROG2 NFE2 NFE2L3 NHSL1 NIBAN3 NINJ1 NIPSNAP1 NKD1 NKX2-3 NKX2-8 NLRC3 NOVA2 NOX3 NOX4 NOX5 NPBWR1 NPFFR1 NPPC NPTX2 NPY NPY5R NR1I2 NR2E1 NR5A1 NR5A2 NRAS NRXN2 NTN1 NTRK1 NTRK2 NTRK3 NUDT15 NUDT18 NUP98 NXPH1 ODAD1 OLIG3 OPN5 OPRL1 OR2A14 OR51D1 OR5I1 OR8S1 ORAI3 ORM1 OSR1 OTOP3 OTP OTX2 OVCH2 OXER1 OXT P2RX1 P2RX3 P2RY1 P2RY6 P4HA3 PARP1 PARP10 PARP4 PARVB PAWR PAX4 PCDH12 PCDH20 PCDHB10 PCDHB14 PCDHB2 PCDHB6 PCK1 PCLO PDE4B PDE4C PDE6G PDGFB PDGFRA PDGFRB PDGFRL PDHA2 PDLIM2 PDZRN4 PGM2 PHGDH PHOX2B PHYH PHYHD1 PIK3CA PIK3CD PIK3CG PIK3R5 PIP PIP5KL1 PIPOX PITX3 PKD1L1 PKD2L1 PKHD1L1 PLA2G3 PLA2G4A PLA2G4C PLCB2 PLEK2 PLK1 PNKP PNLIPRP2 PON3 POU2AF2 POU6F2 PPL PPM1K PPP1R9A PPY PRAME PRDM13 PRG2 PRICKLE1 PRKCB PRKCD PRKN PROC PROK1 PROP1 PRRG4 PRSS3 PRSS36 PRTN3 PSD PSMA8 PSMB9 PTEN PTGDR PTGER1 PTGER2 PTGES3 PTGIR PTGS2 PTK2B PTOV1 PTPN1 PTPN2 PTPRC PTPRR PURA PWP1 PYY RAB11FIP5 RAB3C RAB6B RABL3 RAC2 RAD51 RAF1 RALYL RAMP2 RAMP3 RAP1GAP RARA RASA3 RASAL2 RASGEF1A RASGRP3 RASL12 RBBP6 RBM39 RBMS2 RBPJL RCN3 RCVRN RDH11 RDH5 RDH8 REM2 RET RETN RETREG2 RFX4 RGS1 RGS16 RGS2 RGS4 RHBDL3 RHEBL1 RHOU RHOV RIPK3 RIPK4 RNASE7 RNASEH1 RNF133 RNF40 ROBO2 ROBO4 RP1L1 RPH3AL RPL12 RPL18 RPL32 RPL36 RPL6 RPL7A RPP14 RPS19 RPS6 RPS6KA1 RPS6KA2 RPS9 RRH RSPO2 RUFY4 RUNX1 RXFP2 RYR2 S100B SAA1 SACS SALL3 SAMD7 SATB1 SCAF11 SCARF1 SCD5 SCGN SCIN SCN2B SCN3B SCUBE3 SDHA SDHB SDHC SDHD SEC14L4 SELPLG SEMA7A SERPINB12 SERPINB4 SERPINE2 SERPINF2 SERTAD3 SETBP1 SEZ6L SFTPC SGIP1 SH2D1B SH2D2A SH3GL3 SH3YL1 SHANK3 SHC1 SIM1 SINHCAF SLC11A1 SLC12A4 SLC12A6 SLC13A2 SLC16A7 SLC17A1 SLC17A2 SLC18A1 SLC1A4 SLC22A1 SLC22A11 SLC22A2 SLC22A4 SLC22A5 SLC22A8 SLC24A2 SLC26A2 SLC28A1 SLC30A3 SLC34A1 SLC35F3 SLC39A2 SLC3A1 SLC4A3 SLC5A4 SLC5A8 SLC67A1 SLC6A1 SLC6A12 SLC6A19 SLC6A3 SLC6A7 SLC7A10 SLC7A13 SLC7A9 SLC9A1 SLCO1A2 SLCO1C1 SLCO2A1 SLCO2B1 SLCO5A1 SLPI SMAD3 SMAD6 SNAI2 SNRPA1 SNTA1 SNX10 SNX24 SNX4 SOAT2 SOCS2 SOCS3 SOX11 SOX14 SPACA4 SPATA6 SPINT2 SPON1 SPRR1A SPRY2 SPTBN4 SPZ1 SRC SRD5A2 SSTR1 SSTR2 STAC3 STAP2 STARD7 STAT1 STAT3 STAT5A STAT5B STAT6 STC2 STOM STX1B SUCLA2 SUGT1 SULF1 SULT6B1 SURF2 SYK SYN3 SYNGR1 SYNPR SYT5 TAAR8 TAC1 TACR2 TAMALIN TAS2R1 TAS2R60 TBR1 TBXT TCF7L1 TEAD2 TERT TFAP2D TFPI TGFA TGFB1I1 TGIF2 TGM3 THBS2 THEM5 THPO THRAP3 TIAM2 TIGD2 TINAG TKT TLE5 TMC4 TMC5 TMED6 TMEFF2 TMEM117 TMEM121B TMEM125 TMEM18 TMEM26 TMEM59 TMEM71 TMIE TMIGD1 TMOD2 TNFRSF10A TNFRSF10C TNFRSF10D TNFRSF17 TNFRSF19 TNFSF10 TNNC2 TNNI1 TNNI3 TOX TPD52L1 TPD52L3 TPM2 TPRKB TPST1 TRAF3IP3 TRDN TRIB2 TRIM2 TRIM62 TRIM9 TRIP10 TRPC6 TRPM3 TRPM8 TRPV3 TSLIG3A TSNAXIP1 TUBA1A TUBA1B U2AF1 UBA52 UGT1A1 UGT2A1 UGT2B4 UGT8 UMOD UNC13D UNC45B UPB1 USH2A USHBP1 USP50 UTF1 UTS2R VAMP2 VAMP8 VASH1 VAX1 VDR VIM VKORC1 VN1R4 VNN1 VNN2 VSNL1 VTCN1 WASF3 WFDC3 WNT10B WNT4 WNT6 WNT8A WNT9B WT1 YIPF1 YIPF4 YJU2 YPEL5 ZAP70 ZDHHC2 ZEB1 ZFHX3 ZFP42 ZFYVE1 ZFYVE9 ZKSCAN2 ZNF138 ZNF154 ZNF165 ZNF395 ZNF462 ZNF546 ZNF667 ZNF668 ZNF780A ZPBP ZPBP2 ZSWIM7
Column: MCO2-1-311-s003.xlsx-S_Table_S1F-Supplementary_Table_S1F_MFA_of_Gene_Expression_Copy_Number_to_Imatinib_GI50
Caption: Table S1‐S7  Click here for additional data file

Genes (41): BAG2 BCAT1 CACNA2D1 CDK6 CNTN1 COL25A1 CXCL2 DACT1 ELF5 EPHA2 FBP1 FRMD4A GC GCG GNG3 GRB7 GRM3 GRM7 HSD17B2 IL1RN ITGA11 LHX8 LIF MRGPRF NEK7 NR4A1 NTRK3 PALM PRKD2 RBP5 RELB SCNN1A SIAE SLCO3A1 SMYD1 SULT1E1 TGFB1 TNNI1 TRIM68 UTP20 ZNF780A
Column: MCO2-1-311-s003.xlsx-S_Table_S4-Unnamed_1
Caption: Table S1‐S7  Click here for additional data file

Genes (41): BAG2 BCAT1 CACNA2D1 CDK6 CNTN1 COL25A1 CXCL2 DACT1 ELF5 EPHA2 FBP1 FRMD4A GC GCG GNG3 GRB7 GRM3 HSD17B2 IL1RN ITGA11 LHX8 LIF MRGPRF NEK7 NR4A1 NTRK3 PALM PLAT PRKD2 RBP5 RELB SCNN1A SIAE SLCO3A1 SMYD1 SULT1E1 TGFB1 TNNI1 TRIM68 UTP20 ZNF780A
Column: MCO2-1-311-s003.xlsx-S_Table_S5-Unnamed_2
Caption: Table S1‐S7  Click here for additional data file

Genes (255): AAK1 ABL1 ABL2 ACOX3 ACVR1 ACVR1B ACVR2B ACVRL1 ADCK1 ADK AIMP1 AK2 AKT1 AKT2 AKT3 AP1G1 ARAF AURKA AURKB BMP2K BMPR1A BMPR1B BMPR2 BRAF BTK BUB1 CAMK1G CAMK2D CAMK2G CAMK4 CAMKK2 CDC42BPA CDC42BPB CDC42BPG CDC7 CDK1 CDK12 CDK13 CDK16 CDK17 CDK18 CDK2 CDK3 CDK4 CDK5 CDK6 CDK7 CDK9 CDKL5 CERS2 CHEK1 CILK1 CIT CLK1 CLK2 CLK3 CLK4 CMPK1 COMT COQ8A CSK CSNK1A1 CSNK1D CSNK1E CSNK1G1 CSNK1G2 CSNK1G3 CSNK2A1 CSNK2A2 CSNK2A3 DDR1 DDR2 DNAJA1 DYRK1A EGFR EIF2AK1 EIF4G1 EPHA1 EPHA2 EPHA4 EPHA5 EPHA7 EPHB2 EPHB3 EPHB4 EPHB6 ERN1 ERN2 FER FES FGFR1 FGR FLT3 FRK FYN GAK GRAMD1A GRK2 GSK3A GSK3B HCK IGF1R IKBKE INSR IRAK1 IRAK3 IRAK4 JAK1 JAK2 KIT KLHL6 LATS1 LCK LIMK1 LIMK2 LYN MAP2K1 MAP2K2 MAP2K3 MAP2K5 MAP2K6 MAP3K1 MAP3K11 MAP3K2 MAP3K20 MAP3K3 MAP3K4 MAP3K5 MAP3K6 MAP4K1 MAP4K2 MAP4K3 MAP4K4 MAP4K5 MAPK1 MAPK10 MAPK11 MAPK14 MAPK15 MAPK3 MAPK7 MAPK8 MAPK9 MAPKAPK2 MAPKAPK3 MAPKAPK5 MARK2 MARK3 MARK4 MELK MET MINK1 MST1R MYLK MYLK3 NEK1 NEK3 NEK7 NEK9 NLK NME2 NTRK1 NUAK2 PAK2 PAK4 PAK6 PDGFRB PDPK1 PDXK PFKP PHKG2 PIM1 PIM2 PIP4K2A PIP4K2B PIP4K2C PKMYT1 PKN1 PKN2 PLA2G2A PLK1 PLK4 PRKAA1 PRKACA PRKACB PRKACG PRKAG1 PRKAG2 PRKCA PRKCB PRKCD PRKCE PRKCH PRKCI PRKCQ PRKD2 PRKD3 PRKG1 PRKX PSMG1 PTK2 PTK2B PTK6 PYGB PYGL RET RIPK2 RIPK3 ROCK1 ROCK2 RPL10 RPL35A RPL4 RPS6KA1 RPS6KA3 RPS6KA4 RPS6KA5 RPS6KA6 RPS6KB1 SACK1A SIK2 SIK3 SLC16A3 SLC5A1 SLK SRC STK10 STK11 STK16 STK24 STK26 STK3 STK38L STK4 SYK SYNGR2 TAOK1 TAOK2 TAOK3 TBK1 TEC TESK1 TGFBR1 TGFBR2 TNIK TNK1 TNK2 TP53RK TYK2 U2AF1 U2AF1L4 ULK1 ULK3 WEE1 YES1
Column: MCO2-1-311-s003.xlsx-S_Table_S7-Supplementary_Tables_S7_MFA_Analysis_of_Genes_Implicated_in_Klaeger_et_al_2017
Caption: Table S1‐S7  Click here for additional data file

Paper: PMC8491218 (part 2 of 2)
